Paper: PMC6203855
Source: Rummagene, which extracts columns of genes from supplementary tables. Genes are given as human symbols even where the study used another organism, and not in the table's order.

Column: 41416_2018_291_MOESM2_ESM.xlsx-S1-Unnamed_1
Caption: in triplicate. Primer sequences and the thermal cycling conditions were shown in Supplementary Table **S1**  Supplementary Table S1
Genes (13): ABCG2 ALDH1A1 CD24 CD44 HMGA2 KRT14 LGR5 NANOG POU5F1 PROM1 SOX2 THY1 YAP1

Column: 41416_2018_291_MOESM3_ESM.xlsx-S2-Unnamed_1
Caption: and specificity of CD24 for cancer detection were 45.8% and 95.8%, respectively (Supplementary Table **S2**)  Supplementary Table S2
Genes (12): ALDH1A1 CD24 CD44 HMGA2 KRT14 LGR5 NANOG POU5F1 PROM1 SOX2 THY1 YAP1
